Paper: PMC6111567
Gene lists read by software from the paper's tables and supplementary files (Rummagene). Names were converted to human gene symbols, whatever the organism studied; row order is not kept.

Column: sensors-18-02739.nxml--Subject
Caption: in discriminating between the emotion classes defined based on the 2D-4CLS and 2D-5CLS, respectively. **Table 8**  The accuracy and standard deviation values computed for each subject using the top 25% of the features extracted form the EEG channels of C4. STD represents the standard deviationArousalAccS1S2S3S4S5S6S7S8S9S10S11S12S13S14S15S16S17S18S19S20S21S22S23S24S25S26S27S28S29S30S31S32Overall average
Genes (19): RPS19, RPS27, RPS13, RPS18, RPS16, RPS28, HTR1E, RPS23, RPS26, RPS24, RPS21, RPS17, RPS25, FAU, RPS29, RPS15, PSMD1, RPS5, RPS20
